Gene lists read by software from the paper's tables and supplementary files (Rummagene). Names were converted to human gene symbols, whatever the organism studied; row order is not kept.

Genes (7): ATP5PF, CD1A, CD4, F2, F3, F5, SLC25A5
Column: mmc1.pdf-3-Shorthand_name; mmc2.pdf-10-Shorthand_name

Paper: PMC12547302
